Paper: PMC8960895
Source: Rummagene, which extracts columns of genes from supplementary tables. Genes are given as human symbols even where the study used another organism, and not in the table's order.

Column: mmc1.xls-Sheet0-2000-2021_QIAGEN_All_rights_reserved
Caption: Multimedia component 1
Genes (702): SENP3, RALA, TXN2, NFAT5, BCL10, CTDSP1, GNA15, MAP2K7, RFXAP, KCND3, SLC6A3, ESR1, ZFPM2, F2, RPSA, HOXA5, ARF6, IGFBP4, MYF6, ERCC4, ESR2, RARA, FOXA2, IL13, INHBA, CITED1, STAT4, OSM, SOCS1, KLRB1, STAT2, IKBKE, GBP2, SCIN, INPP1, HTT, CTCF, PARP1, DVL1, NOX5, CCR2, PSMB11, SPRY1, DGKZ, MYZAP, SEMA5A, NR5A2, IFNA4, ABRA, EIF2AK2, CHUK, GNB3, TRAF2, PPARD, CYP19A1, TAF10, DOCK8, CX3CL1, ANG, HIPK2, AR, NFIC, MAPK9, GRIP1, LDLR, PPP3CA, SOCS2, DSG2, PSMB9, B4GALNT1, IFT57, GNLY, ABCC1, NOTCH1, PLA2G2E, IFI16, LITAF, TAP1, XRCC6, PIK3C3, ARL16, BTNL2, SEMA4D, MARCKSL1, MAPK8, IFNGR2, ATF2, IL1A, MEX3C, ERCC1, FAS, SOD1, ACE2, SOAT1, DPH5, GALNS, TNFSF11, LMNA, CAPN3, PIAS2, CNOT7, USF2, ITPRID2, EEF1A2, SLC4A5, IL17RD, NFE2L2, GATA2, PRPF19, CIITA, MEF2A, WWP2, CAV3, PLCB1, TAB1, SERPINE2, SLPI, STAT5B, LIF, PRDM16, YBX3, KIT, NFIX, DEPTOR, DDX4, IL17F, GHSR, N4BP1, GPLD1, SPI1, ERAP1, SARM1, AP1M1, SNED1, TARDBP, MED14, SLC7A2, DAZ2, ZNF260, SMURF1, NCF1, FLI1, TNF, PCSK1, MEFV, S1PR2, MOG, IKBKB, BCL3, RHOA, S100A1, SP1, AFF4, MBD5, PLCE1, TRIL, RAP1B, TIFA, ARHGAP21, IL21, ADAM15, NBEAL2, MFGE8, NKX2-1, CACTIN, B2M, IL1B, IL15, STAT5A, FGF19, MARCHF2, PDX1, TAF12, ITK, INSIG1, SNTA1, STK40, PRKD1, LY96, PSEN2, SOX4, CCR3, PLK2, SMPD1, C3AR1, POU3F2, IFNGR1, SPR, ELAVL1, IFNL2, TRIM24, LTK, APOL1, ACOX1, RAD21, IRF2, CCK, RELN, USP22, C10orf71, THRB, PTP4A1, SMAD1, IGFBP3, HERC5, LEP, CSK, CARD9, AICDA, PARP9, IFNL1, ATG5, UBE2I, CD40LG, IL2RG, SMPD3, PAEP, BAK1, TGFB1, PHLPP2, CSHL1, CDC73, PTX3, IGBP1, RIOX1, ADAM10, PPP4C, RARB, CREBBP, CTSV, C1QA, CNTF, BLVRA, HLA-DQB1, FLT3, IGFBP1, IL6ST, ST8SIA2, LIFR, ST6GALNAC1, ZC3H12C, NFYA, NAGLU, PIAS4, CLCN5, PRKACA, OAS1, ANXA7, CUX1, IFI30, AQP3, SYK, FOS, IFNAR1, STUB1, IRF9, TLR2, CYP4F2, ADGRG1, DNMT3A, DIO2, SUMO1, IFIH1, CELA1, BIRC5, HAVCR1, GAN, AGXT, TNFRSF12A, RLN1, PSEN1, RXRA, PTPRE, PRDM1, NCOA2, ST8SIA4, TPH2, AIRE, NCOR2, BECN1, CEBPD, CCL3L3, SPP1, IL17A, TAF4, SLCO1C1, IL10, MB, OSMR, TRAF4, PRKACB, APOE, ATP6AP2, CSTB, INSR, ACKR2, CCL19, LRBA, CXCL3, PRL, SMC3, CCL21, LRRC8E, MAP2K4, PTGDR2, TOR1A, KCNJ11, ROBO3, FLT3LG, CD28, CSF2, CEBPB, TRPV1, RETNLB, ERBB2, USF1, PPARGC1A, AFF1, IFNA2, RHOJ, PIK3CG, SMARCA5, YBX1, PELI1, IRF3, PTGES, PRPF4, CAMK2D, KCND2, SAFB, AIMP1, NKRF, ATXN7, HMOX1, SOCS3, LDB1, OGA, NCOA3, PTGER4, GAB1, RNF41, CRKL, DCX, BGLAP, DAB1, AP2M1, CXCL2, MARK2, ADH1C, PPP2CA, HRG, FFAR3, NKX2-3, OSTM1, RGL2, NOCT, AVPR1A, HP1BP3, STAR, MYT1, G6PC3, ACO1, CSDE1, PURA, STING1, DCN, PTPN2, DIO3, GDNF, PLAUR, IRF5, IL18, PROCR, ADORA3, SLC13A1, ZNF106, F2RL1, NTF4, NPC1, MAVS, PPIF, CABIN1, SLC16A1, IL18BP, NOS2, RC3H1, A4GALT, NBR1, APOA1, EP300, CAMTA2, IL1RN, KRAS, NCR3, QKI, CSF1, GATA6, SSB, CD40, IRF4, IL1R1, EBI3, KCNN4, DMD, RB1, GRK2, LRIG3, JAK1, SLC18A3, APLN, NLRC5, STAT3, L2HGDH, BAMBI, NFKBIA, MRC1, ZBTB32, ZNF503, NONO, RFXANK, HOXA10, PRKRA, RHO, ADORA1, KDM1A, IL6R, CYBB, HRAS, DNAJC3, THRA, IFIT2, PCDH17, TONSL, NFATC2, IRF7, TAF1, IL4, ITGB8, FGF2, S100A8, NFKB1, FTO, SPTLC2, EIF4E, EDNRB, TAF5, IL2, CXCL10, PTBP1, PARP14, CAMTA1, SCGB3A2, RIGI, ANGPT2, IRGM, PPARA, YOD1, ITGA4, SOX11, HBB, VCAN, FCGR2A, MMP7, TGM2, OLIG2, TAPBP, IL6, DDX3X, NCR1, GLO1, MAPK14, NR3C1, TRIM38, HNRNPD, CREB1, NRP1, TP73, PAF1, STAT6, HOXA9, CASQ2, HIF1A, DCTN4, S100B, PBX1, GATA1, IGF1, DHTKD1, HSPB8, ITGB4, CD5L, CTTN, STAT1, FBXO42, EZH2, JUN, TLR4, UFD1, BAX, C3, CD200R1, IL22, TNFSF14, JAK2, B4GALT6, RORA, MAPT, FZD9, TBK1, ZFHX3, DPP10, MOV10L1, EMD, RASGRF1, HSPG2, ARG1, RNF31, LRIG1, ADAM8, VIP, RIMS2, KITLG, ZFP36, IGFALS, ZBTB10, CCL5, SCNN1A, AKT1, MYOZ2, ZBED2, PRKCA, TPM3, LGALS8, ITPR2, DIRAS3, MAPK3, DNMT3B, ALX3, SLC39A14, S1PR3, RGS4, PIAS3, GADD45G, RELA, TIRAP, TICAM2, CSF3R, TICAM1, TRAF3IP3, PDE4B, PTEN, KDM6B, ENDOG, IFNG, RXRB, CRIPTO, NR3C2, SHH, JUND, CCR1, CBX7, SIRT1, EGF, CDKN1A, KLF13, IL27, THPO, PTPRS, PKIA, POR, SNCA, AGPAT1, RNASEH2B, CTF1, CDK9, EPHA4, SLC25A12, TGFA, VIPR1, ATF3, DYSF, RFX5, RPS19, GFI1, TSC2, AGT, TLR3, CYTL1, CC2D1A, NRTN, SIRPA, IFNB1, CCL2, IRX4, PHF6, SRF, PTS, RNF17, MTPN, IRF1, HSD11B1, GRB10, CLIC4, TRG, ERBB4, RB1CC1, PTPN6, DUSP1, KAT2B, NR1H3, TBX3, ISG15, CD244, PLAU, MAPK1, DUSP16, PNPT1, SGTA, ADIPOQ, PTGFR, KCNIP3, EGFR, CAPN2, IKBKG, POU3F3, SAMSN1, PIK3AP1, CFB, TNFAIP2, DRD2, TRAF6, ADCYAP1, CLTC, NPLOC4, AHR, EBF1, ID3, LIPE, SMARCA4, SLC9A3, CD46, BICC1, ULBP1, NPY2R, MYD88, PDK2, PLK4, TNNT2, SUMO3, GATA4, TRAF3, CAMK2G, CYBA, CTSG, NRAS, TAF9, REL, HEYL, TNNI3, PPT1, TNFSF13B, HTR2B, APP, MAS1, IRF8, RUBCN, MRTFA, CTNNB1, CDO1, CTSA, ST8SIA1, ERCC3, TNFRSF1A, TRIM8, GATA5, SRFBP1, PPP3CB, FOXP3, JUNB, IL11, BMP10, C5, USP18, IL10RA, DPP4, CORIN, LCN2, RNASEH2A, MCOLN2, VSIR, TCL1A, SASH1, MAP3K7, PIAS1, NFKB2, PDK4, CST3, CSF3, LMO2, RGS1, CGAS, CLEC2A
